Paper: PMC10256799
Source: Rummagene, which extracts columns of genes from supplementary tables. Genes are given as human symbols even where the study used another organism, and not in the table's order.

Column: 41598_2023_36660_MOESM3_ESM.pdf-0-Gene_symbol
Caption: We analyzed a total of 20,53**1**  Supplementary Information 3
Genes (39): ASPA, SRL, ANKRD24, G6PC1, CLEC3B, ACO1, MTARC2, TMEM88, SLC25A25, BTNL9, BAIAP2, SHPK, FAM110D, ABCC6, GPT, SIK2, RGCC, PPARGC1A, CIMAP1D, CYB5D2, PGM5, DEXI, MMAA, USHBP1, FGB, VAMP2, PLPP1, ADRA1B, ADCY4, RAPGEF3, EXOC3L2, OXNAD1, ENG, AVPR2, NMRK1, CD300LG, EFCC1, SCN4A, RPS27L

Column: 41598_2023_36660_MOESM3_ESM.pdf-1-DLX6
Caption: We analyzed a total of 20,53**1**  Supplementary Information 3
Genes (33): ANGPTL1, ACSM2A, SORD, CLEC16A, PLVAP, LGSN, PTGER3, ECM2, SOCS2, GIMAP5, TRIM69, SORBS2, GADD45G, MAN2C1, RAMP3, TMEM204, SYBU, DNASE1L3, HADH, PRSS36, SLC45A1, CFHR4, ETFRF1, PER1, CRY2, GABARAPL1, NDFIP1, GNA14, KAZN, ADRA2B, ESR1, HPX, ECHDC2

Column: 41598_2023_36660_MOESM3_ESM.pdf-2-SLC2A4
Caption: We analyzed a total of 20,53**1**  Supplementary Information 3
Genes (36): SLC25A34, DRD1, RGS6, SPNS2, CCM2L, COL9A1, CYP2C8, PRKN, STARD5, DUSP1, LMOD1, PSD4, RGMA, EMCN, TMEM100, SLC25A15, GALNT15, CYP3A5, PDE7B, C1R, TPSG1, GIMAP1, ZNF276, SELP, FABP4, TIE1, TEK, NAGLU, BAAT, CCL14, GRHPR, ROBO4, PABIR1, TMEM192, GPT2, TAPT1

Column: 41598_2023_36660_MOESM3_ESM.pdf-3-LINC00261
Caption: We analyzed a total of 20,53**1**  Supplementary Information 3
Genes (33): BTN3A3, CBX7, CDC14B, PLCB4, FGG, FAM20A, PEX11G, MAOB, NPR1, FGGY, TMEM143, CKMT2, AASS, FLT4, APOLD1, CDC37L1, FGA, MCCC2, ZCCHC24, KLF2, CYP11A1, ETNPPL, CYB5D1, NLRP6, FCN3, CASP12, IL24, CASQ2, ZNF546, LINGO4, CAVIN2, PHLDA3, RABEP1

Column: 41598_2023_36660_MOESM3_ESM.pdf-4-JAM2
Caption: We analyzed a total of 20,53**1**  Supplementary Information 3
Genes (34): CCDC42, ALPL, P2RY8, APOC1, COQ4, ECSCR, GNG11, GFOD1, GJA4, TMEM217, SLC46A3, POU6F1, ASPRV1, GFRA2, SCN4B, DNM3, ACAT1, NDRG2, CHAD, COL25A1, ETS2, ATOSA, BTD, ANXA10, ALAD, ETFBKMT, LRRC32, SEC31B, ACSM2B, RPS6KA2, EXOC3L1, C8A, CRX, SLC16A11

Column: 41598_2023_36660_MOESM3_ESM.pdf-5-DKK3
Caption: We analyzed a total of 20,53**1**  Supplementary Information 3
Genes (37): LCAT, REEP5, FITM1, F11, ZMAT1, PAMR1, SLCO2A1, ATG4A, DEFB132, LIPE, RTN4RL1, HGD, NFIX, NAA38, PROK1, SPATA18, COLEC10, CACNA2D2, ETFDH, TMEM187, SPARCL1, GARNL3, C7, NKAPL, ADI1, CPEB3, NUDT6, HAAO, ADGRF5, CYP4V2, N4BP2L1, PITPNM3, LDB2, CTH, C8B, SHROOM4, SSTR1

Column: 41598_2023_36660_MOESM3_ESM.pdf-6-LOC101928690
Caption: We analyzed a total of 20,53**1**  Supplementary Information 3
Genes (35): C4BPA, ASTN1, KDM8, ACY3, KLF9, RANBP3L, RANBP10, WDR81, COX4I2, FOXO1, EPM2A, METTL14, LILRB5, CIMAP1B, INCA1, SAXO4, TSC22D3, UBE2QL1, LPIN2, PAIP2B, NHERF2, ACADM, PTPRB, SLC25A30, ADH4, LAMB2, CYP2U1, ECI1, STX1B, HMGCS2, NOSTRIN, SYNPO, ADCY1, COL15A1, GK3

Column: 41598_2023_36660_MOESM3_ESM.pdf-7-LOC100506112
Caption: We analyzed a total of 20,53**1**  Supplementary Information 3
Genes (36): NPY1R, STOM, NCOR1, C8G, CNDP1, TMEM131L, HIF3A, SNX1, ECI2, CBFA2T3, CFB, RAMP2, PATL2, CLEC14A, DLL1, ERMARD, MMRN2, GOLGA1, ADAD2, SEC14L3, ACKR5, TAF1C, TOB1, CSAD, PDCD1LG2, ADH6, PPP1R12B, GPIHBP1, TCF25, SERTAD1, XAF1, CIDEB, PIK3R1, RPAIN, SMARCA2, VWF

Column: 41598_2023_36660_MOESM3_ESM.pdf-8-TPPP2
Caption: We analyzed a total of 20,53**1**  Supplementary Information 3
Genes (32): ANKFY1, ADGRE1, PLPP3, IL33R, UBR3, TAT, PDGFD, GIMAP8, FAS, PRKAG2, CD244, PRICKLE1, RABGGTA, ZSCAN1, PTK2B, FHL5, POR, ASCL1, AQP1, IGF1, ADRB2, ADPRM, CADM1, MASP2, PALM2AKAP2, DERA, IRAG1, PROZ, MCEE, CBLN1, DHODH, CYP3A43

Column: 41598_2023_36660_MOESM3_ESM.pdf-9-LOC115824
Caption: We analyzed a total of 20,53**1**  Supplementary Information 3
Genes (35): ALDH7A1, INS-IGF2, CFI, CRBN, ATF7IP2, ANGPT4, KBTBD11, TAL1, PNPLA4, ALDH2, GYS2, SIDT2, ADHFE1, KLRC4, AKAP6, MTMR10, CTSO, HIGD1A, AKT2, MMUT, MAMDC2, TCF21, CXCL2, CYP4F3, FBXO8, FXYD6, APOL6, PKD1L3, IGIP, FBXL5, BOC, WFDC1, CCDC85A, DBT, LILRB2

Column: 41598_2023_36660_MOESM3_ESM.pdf-10-OVD1A
Caption: We analyzed a total of 20,53**1**  Supplementary Information 3
Genes (33): UQCRC2, NTF3, DUSP10, LRRC55, TLR3, SLC25A28, FAM107A, AIF1L, HP, P2RY13, BDH1, EIF4E3, CDKN1A, ARHGEF9, TMEM220, SYNPO2, COG3, OGDHL, KCNA5, PHYKPL, PCDHB4, SPG7, PON1, HDC, C1QTNF7, C1QL2, KCNJ8, DMGDH, HES5, DECR1, C1S, PYGM, FAM151B

Column: 41598_2023_36660_MOESM3_ESM.pdf-11-INPP5K
Caption: We analyzed a total of 20,53**1**  Supplementary Information 3
Genes (23): MCHR1, OCEL1, DNAJC25, MOCS1, NFYB, EDNRB, SFXN1, STBD1, NR3C2, MLYCD, GALNT16, MLXIPL, ZNF181, APOA5, LMO2, CYYR1, TAFA1, IVD, INMT, EBF3, ACAD11, BTN3A1, RAI2

Column: 41598_2023_36660_MOESM3_ESM.pdf-13-Gene_symbol
Caption: We analyzed a total of 20,53**1**  Supplementary Information 3
Genes (34): DECR1, SDHA, ACAT1, HINT2, IVD, SPATA18, ALAS1, DBT, MCCC2, SFXN1, GCDH, XAF1, ECI1, PARP9, DHODH, ALDH7A1, NADK2, ECI2, DMGDH, HIBCH, TTC19, HADH, HMGCS2, ACADM, BDH1, COQ4, ACO1, ACSF3, NDUFB6, ACADVL, HIGD1A, UQCRC2, AASS, FDXR

Column: 41598_2023_36660_MOESM3_ESM.pdf-14-LOC112759
Caption: We analyzed a total of 20,53**1**  Supplementary Information 3
Genes (39): SUCLG2, IDH3A, KGD4, MRPL40, DCAF8, POLG, ALDH5A1, IDH2, SELENOO, ALKBH7, DDX28, BCKDK, PCK2, UQCRQ, SLC25A23, RMDN3, GRPEL1, CLPX, PDK3, ACADS, ECHS1, FH, GHITM, SDS, OXSM, MPC1, TACO1, IFIT3, TMEM71, SIRT1, NDUFV1, HSDL2, SLC25A42, SIRT5, NDUFAF1, AIFM1, TPPP, ABAT, FDX1

Column: 41598_2023_36660_MOESM3_ESM.pdf-15-MRPL48
Caption: We analyzed a total of 20,53**1**  Supplementary Information 3
Genes (35): SLC25A46, LACTB, ETFB, CPT2, PCCA, CMC4, MRPS22, MCCC1, ATP5MGL, ELK3, DNAJA3, CPT1A, MALSU1, DHTKD1, NDUFS1, MIPEP, FAHD1, COX4I1, COQ8B, HK1, MARCHF5, HADHB, GATM, AK3, OTC, MAOA, FIS1, NAGS, ACSL5, NUBPL, RAB11FIP3, L2HGDH, UQCRC1, ATAD3C, NLRX1

Column: 41598_2023_36660_MOESM3_ESM.pdf-16-ATP5J
Caption: We analyzed a total of 20,53**1**  Supplementary Information 3
Genes (36): TMLHE, GATB, SLC25A13, PHB2, PPM1K, DLST, TXNRD2, DHFR2, MDH2, MRPL39, PLSCR3, SLC25A20, COX15, FOXRED1, MCUB, NDUFAB1, LETMD1, MRPS18B, IBA57, D2HGDH, COX5B, NUDT9, SDHAF1, PDHA1, PNKD, NDUFA7, CCM2, COQ8A, COA3, SLC11A2, MRPL28, NDUFS3, MRM3, MECR, S1PR4, UQCRFS1

Column: 41598_2023_36660_MOESM3_ESM.pdf-17-MRP63
Caption: We analyzed a total of 20,53**1**  Supplementary Information 3
Genes (36): BCAT2, AFG3L2, CMPK2, HADHA, SLC25A10, SLC6A4, TXN2, DHRS2, NDUFS2, TST, FASTKD2, CWC15, ALDH1B1, MRPL15, PEMT, SLC44A1, SMDT1, AMT, PRORP, MTFR1, BNIP3L, XPC, GCAT, CCR7, APOOL, ETFA, AURKAIP1, NDUFA11, ATG4D, ATP5ME, NFKB1, GSTP1, GLDC, FAM110B, PC, DHFR

Column: 41598_2023_36660_MOESM3_ESM.pdf-18-CLPP
Caption: We analyzed a total of 20,53**1**  Supplementary Information 3
Genes (33): HMGN5, DCPS, GRSF1, CREBZF, TSFM, ALDH1L2, NARS2, XPNPEP3, ZBTB6, GLRX5, NCBP1, ACSS3, AKAP1, HCCS, TIMM10, ABCB8, AIM2, TFB2M, NDUFC2, MRPL19, ANKRD37, MTARC1, MIGA1, SHMT2, GLUL, AIFM3, TOMM70, MGARP, COX14, MXD1, FAM124B, ATP5IF1, POU5F1B

Column: 41598_2023_36660_MOESM3_ESM.pdf-19-Gene_symbol
Caption: We analyzed a total of 20,53**1**  Supplementary Information 3
Genes (11): MPC1, SFXN2, COQ2, COX16, ETFDH, MCUB, SFXN1, GHITM, SMDT1, COX18, COA3

Column: 41598_2023_36660_MOESM3_ESM.pdf-20-Gene_symbol
Caption: We analyzed a total of 20,53**1**  Supplementary Information 3
Genes (9): MCUB, COX16, COQ2, COX18, SCO1, ETFDH, SMDT1, SFXN1, COA3
